Source: Rummagene, which extracts columns of genes from supplementary tables. Genes are given as human symbols even where the study used another organism, and not in the table's order.

Genes (22): TAS2R1, TAS2R13, TAS2R14, TAS2R16, TAS2R19, TAS2R20, TAS2R3, TAS2R30, TAS2R31, TAS2R38, TAS2R4, TAS2R40, TAS2R41, TAS2R42, TAS2R43, TAS2R46, TAS2R5, TAS2R50, TAS2R60, TAS2R7, TAS2R8, TAS2R9
Column: pone.0092065.s002.docx-0-Gene
Caption: Association results for all SNPs used in the analyses are shown in **Table S2**  Complete association results. (DOCX)  Click here for additional data file

Paper: PMC3960174
